Source: Rummagene, which extracts columns of genes from supplementary tables. Genes are given as human symbols even where the study used another organism, and not in the table's order.

Genes (381): AATF, ABCB4, ABHD11, ABHD16B, ABI3, ACACA, ACKR3, ACLY, ACOX3, ADAP1, ADTRP, AGPAT5, AHNAK, AHRR, AMMECR1L, ANPEP, ANTKMT, ANXA6, AP1S1, AP3S2, ARFRP1, ARHGEF12, ARID3B, ARL5A, ARPIN, ATL2, ATP5MC1, ATP9A, B3GALT4, B3GAT3, BAG3, BAZ1B, BCL7B, BEGAIN, BRAT1, BRD2, BRD3, BRD3OS, BSCL2, BUD23, C17orf107, CACNB4, CACYBP, CALCOCO2, CAMTA2, CAPN15, CARD11, CBX3, CCDC127, CCDC69, CCDC78, CCM2, CD14, CD27, CD9, CDC42EP3, CEP72, CHD4, CHLSN, CHN2, CHRNE, CHTF18, CIAO3, CIITA, CLDN15, CLEC16A, CLIC4, CLK3, CNP, CNTNAP2, COL11A2, COL26A1, COX19, COX5A, CPEB3, CPVL, CROT, CRYL1, CSK, CSKMT, CTSD, CUTA, CYC1, CYP1B1, DAXX, DEXI, DMTF1, DNAAF5, DNAJC30, DNAJC5, DNAJC7, EDC3, EIF1, ELAPOR2, EML3, ENO3, EPPK1, EVI2A, EVI2B, EVI5, EXOC3, EXOSC4, FAM107B, FAM219B, FASTKD4, FBXL16, FIS1, FKBP10, FKBP7, FNDC11, FRMD4A, FTO, GADD45A, GALNT2, GANAB, GAPDH, GET4, GFI1, GJB6, GLMN, GM2A, GMEB2, GNA12, GNGT2, GP1BA, GPAA1, GPER1, GPR146, GPX3, GRIK4, GRINA, GRK5, H2AZ2, HAGHL, HARS1, HARS2, HELZ2, HGH1, HILPDA, HIVEP1, HLA-DMA, HLA-DOA, HLA-DPA1, HLA-DPB1, HNRNPA2B1, HNRNPUL2, HSD17B8, HTRA3, IDE, IFFO1, IFITM10, IFT22, IK, IMP4, IMPDH1, INCA1, INPP5F, INTS5, IQCE, IRGM, IWS1, JMJD8, JUP, KCNAB1, KIF11, KIF1C, KIF7, KIFC1, KLHL11, LAIR1, LAIR2, LENG8, LENG9, LEP, LFNG, LILRA1, LILRA2, LILRA3, LILRA4, LILRA5, LILRA6, LILRB1, LILRB2, LILRB3, LILRB4, LILRB5, LIMS2, LMF1, LPAR5, LRRC4, LSP1, LTBR, MACROH2A1, MAF1, MBOAT7, MCMBP, MCPH1, MCRIP2, METRN, METTL26, METTL27, METTL2B, MINK1, MMEL1, MPI, MROH1, MRPL23, MRPL51, MRPS14, MTA2, MYO1G, MYO7B, MZT2B, NCAPD2, NDUFA2, NEB, NF1, NFATC2, NFE2L3, NHLRC4, NOP2, NRBP2, NT5C3B, NUBP1, NUP88, NXF1, ODAD4, OPLAH, OSBPL6, P3H4, PARP10, PDCD6, PEX11A, PFDN6, PFN1, PHF1, PHOSPHO1, PIGQ, PJVK, PKN2, PLEC, PLEKHA3, PLEKHG6, PLIN1, PLOD3, POLR2D, POLR2G, PPIA, PRKRA, PROC, PRPF6, PRR33, PRRT4, PRXL2B, PTBP2, PTK6, PTPN18, PUF60, PURB, RAB11FIP3, RAB11FIP4, RAB40C, RABEP1, RABGAP1L, RBM28, RBM45, RGL2, RGS10, RHBDL1, RHOT2, RING1, RMDN2, RNF167, ROM1, RPAP2, RPP25, RPS18, RPS9, RPUSD1, RUNX3, RXRB, SACK1H, SAMD10, SCAMP2, SCAMP5, SCIMP, SCNN1A, SCRIB, SDHA, SEC23IP, SERPINE1, SH3TC1, SHARPIN, SLC25A11, SLC2A4RG, SLC39A7, SLC3A2, SLC52A1, SLC9A3, SMPD4, SND1, SNF8, SPAG7, SPATC1, SSR3, STAM2, STMN3, STUB1, STX1A, STX5, SUN1, SYNGAP1, TAF6L, TAF7, TAPBP, TAPBPL, TBL2, THRB, TIAL1, TIFAB, TIPARP, TMCO6, TMEM170B, TMEM179B, TMEM223, TMEM243, TMEM273, TNFRSF1A, TNIP1, TNNI2, TNNT3, TPD52L2, TPPP, TRIM56, TRMT44, TSEN34, TTC34, TTC9C, TTN, TTYH1, TTYH3, TUT1, TVP23A, UBE2Z, UBXN1, UCKL1, ULK3, UQCC3, USP6, VAMP1, VAV2, VMA22, VPS52, VWF, WDFY4, WDR24, WDR33, WDR46, WDR5, WDR55, WDR74, WDR90, WDR97, WFIKKN1, XYLT1, ZBTB22, ZBTB3, ZBTB46, ZBTB9, ZFAND2A, ZFP3, ZGPAT, ZMAT2, ZMIZ2, ZMYM2, ZNF232, ZNF300, ZNF512B, ZNF594, ZNF710, ZNHIT1
Column: hp6c00142_si_001.xlsx-S15-Unnamed_6

Paper: PMC13347645
